Source: Rummagene, which extracts columns of genes from supplementary tables. Genes are given as human symbols even where the study used another organism, and not in the table's order.

Genes (9): BICD1 MEN1 MRE11 NAF1 STN1 TERF1 TERT TNKS ZNF208
Column: 12933_2022_Article_1635.nxml--Gene
Caption: the eleven loci that were studied: TERC, NAF1, TERT, TNKS, MEN1 and BICD1 (Table **3**)  Risk of CHD during follow-up in GENEDIAB and GENESIS cohorts by allelic variations in LTL-related genesTERCNAF1TERTTNKSTERF1STN1MEN1MRE11BICD1MPHOSPH06ZNF208

Genes (9): BICD1 MEN1 MPHOSPH6 MRE11 NAF1 TERF1 TERT TNKS ZNF208
Column: 12933_2022_1635_MOESM1_ESM.docx-2-Gene
Caption: We analyzed data from two French and Belgian prospective cohorts of people with type **1**  Additional file 1: Table S1. Baseline characteristics of GENEDIAB and GENESIS participants included in the present investigation. Table S2. Baseline characteristics of participants included or not in the LTL or the SNP studies. Table S3. SNPs in LTL-related genes genotyped in GENEDIAB and GENESIS participants. Table S4. Baseline characteristics of GENEDIAB participant by LTL tertiles of LTL distribution. Table S5. CHD risk during follow-up in the GENEDIAB cohort by baseline LTL with all-cause death as a competing risk. Figure S1. Flow chart of participants

Paper: PMC9554968
